Paper: PMC7473097
Source: Rummagene, which extracts columns of genes from supplementary tables. Genes are given as human symbols even where the study used another organism, and not in the table's order.

Column: peerj-08-9774-s003.xlsx-sheet1-54_differential_DRGs_in_HCC_TCGA_cohort
Caption: Using univariate Cox regression analysis, 22 MRGs closely associated with OS were identified (**Table S1**)  Metabolism-related genes from both TCGA and ICGC  Click here for additional data file
Genes (54): AADAT ACSL4 ACSM1 AKR1B10 AKR1C2 AKR1C3 ALDOA ALOX15B BLVRA CA12 CA4 CEL CKB CKMT1A CKMT1B CNDP1 CYP1A2 CYP1B1 CYP26A1 CYP2B6 CYP2C8 DBH DTYMK ENTPD2 FMO1 G6PD GAL3ST1 GBA1 GLUL ITPKA LCAT LPCAT1 MIOX NAT2 NEU1 PAFAH1B3 PFKP PHPT1 PLA2G1B PLA2G4E PSPH PTGES PYCR1 PYGB RDH8 RPE65 RRM2 SPHK1 TK1 TXNRD1 TYMS TYRP1 UCK2 UGT2B11

Column: peerj-08-9774-s003.xlsx-Sheet2-Metabolism-related_genes_from_TCGA
Caption: Using univariate Cox regression analysis, 22 MRGs closely associated with OS were identified (**Table S1**)  Metabolism-related genes from both TCGA and ICGC  Click here for additional data file
Genes (939): AACS AADAT AANAT ABAT ACAA1 ACAA2 ACACA ACACB ACADL ACADM ACADS ACADSB ACADVL ACAT1 ACAT2 ACER1 ACER2 ACER3 ACHE ACMSD ACO1 ACO2 ACOT12 ACOX1 ACOX3 ACP1 ACP2 ACP3 ACP4 ACP5 ACP6 ACSL1 ACSL3 ACSL4 ACSL5 ACSL6 ACSM1 ACSM2A ACSM3 ACSM4 ACSM5 ACSS1 ACSS2 ACSS3 ACY1 ACY3 ACYP1 ACYP2 ADA ADCY1 ADCY10 ADCY2 ADCY3 ADCY4 ADCY5 ADCY6 ADCY7 ADCY8 ADCY9 ADH1A ADH1B ADH1C ADH4 ADH5 ADH6 ADH7 ADI1 ADK ADO ADPRM ADSL ADSS1 ADSS2 AFMID AGK AGL AGMAT AGPAT1 AGPAT2 AGPAT3 AGPAT4 AGPS AGXT AGXT2 AHCY AHCYL1 AHCYL2 AK1 AK2 AK3 AK4 AK5 AK7 AKR1A1 AKR1B1 AKR1B10 AKR1C1 AKR1C2 AKR1C3 AKR1C4 ALAD ALAS1 ALAS2 ALDH18A1 ALDH1A1 ALDH1A2 ALDH1A3 ALDH1B1 ALDH2 ALDH3A1 ALDH3A2 ALDH3B1 ALDH3B2 ALDH4A1 ALDH5A1 ALDH6A1 ALDH7A1 ALDH9A1 ALDOA ALDOB ALDOC ALLC ALOX12 ALOX12B ALOX15 ALOX15B ALOX5 AMD1 AMDHD1 AMDHD2 AMPD1 AMPD2 AMPD3 AMT AMY1A AMY1B AMY1C AMY2A AMY2B ANPEP AOC1 AOC2 AOC3 AOX1 APIP APRT ARG1 ARG2 ARSA ASAH1 ASAH2 ASL ASMT ASNS ASPA ASS1 ATIC AWAT2 AZIN2 B4GALT1 B4GALT2 B4GALT6 BAAT BCO1 BDH1 BDH2 BHMT BLVRA BLVRB BPNT1 BST1 BUD23 CA1 CA12 CA13 CA14 CA2 CA3 CA4 CA5A CA5B CA6 CA7 CA8 CA9 CAD CANT1 CAT CBR1 CBR3 CBS CD38 CDA CDIPT CDO1 CDS1 CDS2 CEL CERK CES1 CES2 CES5A CHAT CHDH CHIA CHIT1 CHKA CHKB CHPT1 CHST11 CHST12 CHST13 CKB CKM CKMT1A CKMT1B CKMT2 CMAS CMPK1 CMPK2 CNDP1 COMT COX10 COX15 CP CPOX CPS1 CPT1A CPT1B CPT1C CPT2 CRLS1 CS CSAD CTH CTPS1 CTPS2 CYB5R1 CYB5R3 CYP1A1 CYP1A2 CYP1B1 CYP26A1 CYP26B1 CYP26C1 CYP2A13 CYP2A6 CYP2A7 CYP2B6 CYP2C18 CYP2C19 CYP2C8 CYP2C9 CYP2D6 CYP2E1 CYP2F1 CYP2J2 CYP2S1 CYP2U1 CYP3A4 CYP3A43 CYP3A5 CYP3A7 CYP4A11 CYP4A22 CYP4F2 CYP4F3 DAO DBH DCK DCT DCTD DDC DDO DEGS1 DEGS2 DGAT1 DGAT2 DGKA DGKB DGKD DGKE DGKG DGKH DGKI DGKQ DGKZ DGUOK DHDH DHODH DHRS3 DHRS4 DHRS4L2 DHRS9 DLAT DLD DMGDH DNMT1 DNMT3A DNMT3B DNMT3L DPYD DPYS DTYMK DUT EARS2 ECHS1 ECI1 ECI2 EHHADH ENOPH1 ENPP1 ENPP2 ENPP3 ENPP6 ENPP7 ENTPD1 ENTPD2 ENTPD3 ENTPD4 ENTPD5 ENTPD6 ENTPD8 EPHX1 EPHX2 EPRS1 ETNK1 ETNK2 FADS2 FAH FBP1 FBP2 FECH FHIT FLAD1 FMO1 FMO2 FMO3 FMO4 FMO5 FPGT FTCD FTH1 FTMT G6PC1 G6PC2 G6PD GAA GAD1 GAD2 GAL3ST1 GALC GALE GALK1 GALK2 GALT GAMT GANC GART GATM GBA1 GBA3 GBE1 GCAT GCDH GCK GCLC GCLM GDA GFPT1 GFPT2 GFUS GGCT GGT1 GGT5 GGT6 GGT7 GK GK2 GLA GLB1 GLDC GLO1 GLS GLS2 GLUD1 GLUD2 GLUL GLYCTK GMDS GMPPA GMPPB GMPR GMPR2 GMPS GNE GNMT GNPAT GNPDA1 GNPDA2 GNPNAT1 GOT1 GOT2 GPAM GPAT2 GPAT3 GPAT4 GPD1 GPD1L GPD2 GPI GPT GPT2 GPX1 GPX2 GPX3 GPX4 GPX5 GPX6 GPX7 GRHPR GSR GSS GSTA1 GSTA2 GSTA3 GSTA4 GSTA5 GSTK1 GSTM1 GSTM2 GSTM3 GSTM4 GSTM5 GSTO1 GSTO2 GSTP1 GSTT2 GSTZ1 GUCY1A1 GUCY1A2 GUCY1B1 GUCY2C GUCY2D GUCY2F GUK1 GUSB GYS1 GYS2 HAAO HADH HADHA HADHB HAGH HAGHL HAL HAO1 HAO2 HCCS HDC HEMK1 HEXA HEXB HGD HIBCH HK1 HK2 HK3 HMBS HMGCL HMGCS1 HMGCS2 HMOX1 HMOX2 HNMT HPD HPGDS HPRT1 HYI IDH1 IDH2 IDO1 IDO2 IL4I1 IMPA1 IMPA2 IMPDH1 IMPDH2 INMT INPP1 INPP4A INPP4B INPP5A INPP5B INPP5E INPP5J INPP5K INPPL1 IPMK IPPK ISYNA1 ITPA ITPK1 ITPKA ITPKB JMJD7-PLA2G4B KDSR KHK KMO KYNU L2HGDH LALBA LAP3 LCAT LCLAT1 LCMT1 LCMT2 LCT LDHA LDHAL6A LDHAL6B LDHB LDHC LDHD LIPC LIPF LIPG LPCAT1 LPCAT2 LPCAT3 LPCAT4 LPGAT1 LPL LRAT LTA4H LTC4S LYPLA1 LYPLA2 MAOA MAOB MARS2 MAT1A MAT2A MAT2B MBOAT1 MBOAT2 MBOAT7 MCEE MDH1 MDH2 ME1 ME2 ME3 METTL2B METTL6 MGAM MGLL MGST1 MGST2 MGST3 MIF MINPP1 MIOX MLYCD MMAB MPI MPST MTAP MTHFD1 MTHFD1L MTHFD2 MTHFD2L MTMR1 MTMR2 MTMR6 MTMR7 MTR NAA80 NADK NADSYN1 NAGK NAGS NAMPT NANP NANS NAT1 NAT2 NEU1 NEU2 NEU3 NEU4 NIT2 NME1 NME1-NME2 NME2 NME3 NME4 NME5 NME6 NME7 NMNAT1 NMNAT2 NMNAT3 NMRK1 NNMT NNT NOS1 NOS2 NOS3 NPL NPR1 NPR2 NT5C NT5C1A NT5C1B NT5C2 NT5C3A NT5E NT5M NUDT12 NUDT2 NUDT5 NUDT9 OAT OCRL ODC1 OGDH OGDHL OPLAH OTC OXCT1 OXCT2 P4HA1 P4HA2 P4HA3 PAFAH1B1 PAFAH1B2 PAFAH1B3 PAFAH2 PAH PAICS PAPSS1 PAPSS2 PC PCCA PCCB PCK1 PCK2 PCYT1A PCYT1B PCYT2 PDE10A PDE11A PDE1A PDE1B PDE1C PDE2A PDE3A PDE3B PDE4A PDE4B PDE4D PDE5A PDE6A PDE6B PDE6C PDE6D PDE7A PDE7B PDE8A PDE8B PDE9A PDHA1 PDHA2 PDHB PEMT PFAS PFKFB1 PFKFB2 PFKFB3 PFKFB4 PFKL PFKM PFKP PGD PGM1 PGM2 PGM2L1 PGM3 PGP PGS1 PHGDH PHOSPHO1 PHPT1 PI4KA PI4KB PIK3C2A PIK3C2B PIK3C2G PIK3C3 PIK3CA PIK3CB PIK3CD PIK3CG PIKFYVE PIP4K2A PIP4K2B PIP4K2C PIP5K1A PIP5K1B PIP5K1C PIPOX PISD PKLR PKM PLA2G10 PLA2G12A PLA2G12B PLA2G15 PLA2G1B PLA2G2A PLA2G2C PLA2G2D PLA2G2E PLA2G2F PLA2G3 PLA2G4A PLA2G4B PLA2G4E PLA2G5 PLA2G6 PLA2G7 PLCB1 PLCB2 PLCB3 PLCB4 PLCD1 PLCD3 PLCD4 PLCE1 PLCG1 PLCG2 PLCZ1 PLD1 PLD2 PLPP1 PLPP2 PLPP3 PMM1 PMM2 PNLIP PNLIPRP1 PNLIPRP2 PNMT PNP PNPLA3 PNPLA4 PNPT1 POLA1 POLA2 POLD1 POLD2 POLD3 POLD4 POLE POLE2 POLE3 POLE4 POLR1A POLR1B POLR1C POLR1D POLR1E POLR1H POLR2A POLR2B POLR2C POLR2D POLR2E POLR2F POLR2G POLR2H POLR2I POLR2J POLR2J2 POLR2J3 POLR2K POLR2L POLR3A POLR3B POLR3C POLR3D POLR3F POLR3G POLR3GL POLR3H POLR3K PPAT PPOX PRDX6 PRIM1 PRIM2 PRODH PRODH2 PRPS1 PRPS1L1 PRPS2 PRUNE1 PSAT1 PSPH PTDSS1 PTDSS2 PTEN PTGDS PTGES PTGES2 PTGIS PTGS1 PTGS2 PYCR1 PYCR2 PYCR3 PYGB PYGL PYGM QPRT RDH10 RDH11 RDH12 RDH16 RDH5 RDH8 RENBP RETSAT RFK RPE65 RRM1 RRM2 RRM2B SARDH SAT1 SAT2 SCLY SDS SEPHS1 SEPHS2 SGMS1 SGMS2 SGPL1 SGPP1 SGPP2 SHMT1 SHMT2 SI SMPD1 SMPD2 SMPD3 SMPD4 SMS SORD SPHK1 SPHK2 SPTLC1 SPTLC2 SRM SRR SUCLA2 SUCLG1 SUCLG2 SULT1A1 SULT1A2 SULT1A3 SULT1A4 SULT1E1 SULT2B1 SUOX SYNJ1 SYNJ2 TAT TBXAS1 TDO2 TH TK1 TK2 TKFC TPH1 TPH2 TPI1 TPMT TPO TRDMT1 TREH TRMT11 TXNDC12 TXNRD1 TXNRD2 TYMP TYMS TYR TYRP1 UAP1 UCK1 UCK2 UCKL1 UGCG UGDH UGP2 UGT1A1 UGT1A10 UGT1A3 UGT1A4 UGT1A5 UGT1A6 UGT1A7 UGT1A8 UGT1A9 UGT2A1 UGT2A3 UGT2B10 UGT2B11 UGT2B15 UGT2B17 UGT2B28 UGT2B4 UGT2B7 UGT8 UMPS UPB1 UPP1 UPP2 UPRT URAD UROC1 UROD UROS UXS1 WARS1 WARS2 XDH

Column: peerj-08-9774-s003.xlsx-Sheet2-Metabolism-related_genes_from_both_TCGA_and_ICGC
Caption: Using univariate Cox regression analysis, 22 MRGs closely associated with OS were identified (**Table S1**)  Metabolism-related genes from both TCGA and ICGC  Click here for additional data file
Genes (916): AACS AADAT AANAT ABAT ACAA1 ACAA2 ACACA ACACB ACADL ACADM ACADS ACADSB ACADVL ACAT1 ACAT2 ACER1 ACER2 ACER3 ACHE ACMSD ACO1 ACO2 ACOT12 ACOX1 ACOX3 ACP1 ACP2 ACP3 ACP5 ACP6 ACSL1 ACSL3 ACSL4 ACSL5 ACSL6 ACSM1 ACSM2A ACSM3 ACSM4 ACSM5 ACSS1 ACSS2 ACSS3 ACY1 ACY3 ACYP1 ACYP2 ADA ADCY1 ADCY10 ADCY2 ADCY3 ADCY4 ADCY5 ADCY6 ADCY7 ADCY8 ADCY9 ADH1A ADH1B ADH1C ADH4 ADH5 ADH6 ADH7 ADI1 ADK ADO ADSL ADSS1 ADSS2 AFMID AGK AGL AGMAT AGPAT1 AGPAT2 AGPAT3 AGPAT4 AGPS AGXT AGXT2 AHCY AHCYL1 AHCYL2 AK1 AK2 AK3 AK4 AK5 AK7 AKR1A1 AKR1B1 AKR1B10 AKR1C1 AKR1C2 AKR1C3 AKR1C4 ALAD ALAS1 ALAS2 ALDH18A1 ALDH1A1 ALDH1A2 ALDH1A3 ALDH1B1 ALDH2 ALDH3A1 ALDH3A2 ALDH3B1 ALDH3B2 ALDH4A1 ALDH5A1 ALDH6A1 ALDH7A1 ALDH9A1 ALDOA ALDOB ALDOC ALLC ALOX12 ALOX12B ALOX15 ALOX15B ALOX5 AMD1 AMDHD1 AMDHD2 AMPD1 AMPD2 AMPD3 AMT AMY1A AMY1B AMY1C AMY2A AMY2B ANPEP AOC2 AOC3 AOX1 APIP APRT ARG1 ARG2 ARSA ASAH1 ASAH2 ASL ASNS ASPA ASS1 ATIC AWAT2 B4GALT1 B4GALT2 B4GALT6 BAAT BDH1 BDH2 BHMT BLVRA BLVRB BPNT1 BST1 CA1 CA12 CA13 CA14 CA2 CA3 CA4 CA5A CA5B CA6 CA7 CA8 CA9 CAD CANT1 CAT CBR1 CBR3 CBS CD38 CDA CDIPT CDO1 CDS1 CDS2 CEL CERK CES1 CES2 CES5A CHAT CHDH CHIA CHIT1 CHKA CHKB CHPT1 CHST11 CHST12 CHST13 CKB CKM CKMT1A CKMT1B CKMT2 CMAS CMPK1 CMPK2 CNDP1 COMT COX10 COX15 CP CPOX CPS1 CPT1A CPT1B CPT1C CPT2 CRLS1 CS CSAD CTH CTPS2 CYB5R1 CYB5R3 CYP1A1 CYP1A2 CYP1B1 CYP26A1 CYP26B1 CYP26C1 CYP2A13 CYP2A6 CYP2A7 CYP2B6 CYP2C18 CYP2C19 CYP2C8 CYP2C9 CYP2D6 CYP2E1 CYP2F1 CYP2J2 CYP2S1 CYP2U1 CYP3A4 CYP3A43 CYP3A5 CYP3A7 CYP4A11 CYP4A22 CYP4F2 CYP4F3 DAO DBH DCK DCT DCTD DDC DDO DEGS1 DEGS2 DGAT1 DGAT2 DGKA DGKB DGKD DGKE DGKG DGKH DGKI DGKQ DGKZ DGUOK DHDH DHODH DHRS3 DHRS4 DHRS4L2 DHRS9 DLAT DLD DMGDH DNMT1 DNMT3A DNMT3B DNMT3L DPYD DPYS DTYMK DUT EARS2 ECHS1 ECI1 ECI2 EHHADH ENOPH1 ENPP1 ENPP2 ENPP3 ENPP6 ENPP7 ENTPD1 ENTPD2 ENTPD3 ENTPD4 ENTPD5 ENTPD6 ENTPD8 EPHX1 EPHX2 EPRS1 ETNK1 ETNK2 FADS2 FAH FBP1 FBP2 FECH FHIT FLAD1 FMO1 FMO2 FMO3 FMO4 FMO5 FPGT FTCD FTH1 FTMT G6PC1 G6PC2 G6PD GAA GAD1 GAD2 GAL3ST1 GALC GALE GALK1 GALK2 GALT GAMT GANC GART GATM GBA1 GBA3 GBE1 GCAT GCDH GCK GCLC GCLM GDA GFPT1 GFPT2 GFUS GGCT GGT1 GGT5 GGT6 GGT7 GK GK2 GLA GLB1 GLDC GLO1 GLS GLS2 GLUD1 GLUD2 GLUL GLYCTK GMDS GMPPA GMPPB GMPR GMPR2 GMPS GNE GNMT GNPAT GNPDA1 GNPDA2 GNPNAT1 GOT1 GOT2 GPAM GPAT2 GPD1 GPD1L GPD2 GPI GPT GPT2 GPX1 GPX2 GPX3 GPX4 GPX5 GPX6 GPX7 GRHPR GSR GSS GSTA1 GSTA2 GSTA3 GSTA4 GSTA5 GSTK1 GSTM1 GSTM2 GSTM3 GSTM4 GSTM5 GSTO1 GSTO2 GSTP1 GSTT2 GSTZ1 GUCY1A2 GUCY2C GUCY2D GUCY2F GUK1 GUSB GYS1 GYS2 HAAO HADH HADHA HADHB HAGH HAGHL HAL HAO1 HAO2 HCCS HDC HEMK1 HEXA HEXB HGD HIBCH HK1 HK2 HK3 HMBS HMGCL HMGCS1 HMGCS2 HMOX1 HMOX2 HNMT HPD HPGDS HPRT1 HYI IDH1 IDH2 IDO1 IDO2 IL4I1 IMPA1 IMPA2 IMPDH1 IMPDH2 INMT INPP1 INPP4A INPP4B INPP5A INPP5B INPP5E INPP5J INPP5K INPPL1 IPMK IPPK ISYNA1 ITPA ITPK1 ITPKA ITPKB JMJD7-PLA2G4B KDSR KHK KMO KYNU L2HGDH LALBA LAP3 LCAT LCLAT1 LCMT1 LCMT2 LCT LDHA LDHAL6A LDHAL6B LDHB LDHC LDHD LIPC LIPF LIPG LPCAT1 LPCAT2 LPCAT3 LPCAT4 LPGAT1 LPL LRAT LTA4H LTC4S LYPLA1 LYPLA2 MAOA MAOB MARS2 MAT1A MAT2A MAT2B MBOAT1 MBOAT2 MBOAT7 MCEE MDH1 MDH2 ME1 ME2 ME3 METTL2B METTL6 MGAM MGLL MGST1 MGST2 MGST3 MIF MINPP1 MIOX MLYCD MMAB MPI MPST MTAP MTHFD1 MTHFD1L MTHFD2 MTHFD2L MTMR1 MTMR2 MTMR6 MTMR7 MTR NADK NADSYN1 NAGK NAGS NAMPT NANP NANS NAT1 NAT2 NEU1 NEU2 NEU3 NEU4 NIT2 NME1 NME1-NME2 NME2 NME3 NME4 NME5 NME6 NME7 NMNAT1 NMNAT2 NMNAT3 NNMT NNT NOS1 NOS2 NOS3 NPL NPR1 NPR2 NT5C NT5C1A NT5C1B NT5C2 NT5E NT5M NUDT12 NUDT2 NUDT5 NUDT9 OAT OCRL ODC1 OGDH OGDHL OPLAH OTC OXCT1 OXCT2 P4HA1 P4HA2 P4HA3 PAFAH1B1 PAFAH1B2 PAFAH1B3 PAFAH2 PAH PAICS PAPSS1 PAPSS2 PC PCCA PCCB PCK1 PCK2 PCYT1A PCYT1B PCYT2 PDE10A PDE11A PDE1A PDE1B PDE1C PDE2A PDE3A PDE3B PDE4A PDE4B PDE4D PDE5A PDE6A PDE6B PDE6C PDE6D PDE7A PDE7B PDE8A PDE8B PDE9A PDHA1 PDHA2 PDHB PEMT PFAS PFKFB1 PFKFB2 PFKFB3 PFKFB4 PFKL PFKM PFKP PGD PGM1 PGM2 PGM2L1 PGM3 PGP PGS1 PHGDH PHOSPHO1 PHPT1 PI4KA PI4KB PIK3C2A PIK3C2B PIK3C2G PIK3C3 PIK3CA PIK3CB PIK3CD PIK3CG PIKFYVE PIP4K2A PIP4K2B PIP4K2C PIP5K1A PIP5K1B PIP5K1C PIPOX PISD PKLR PLA2G10 PLA2G12A PLA2G12B PLA2G15 PLA2G1B PLA2G2A PLA2G2C PLA2G2D PLA2G2E PLA2G2F PLA2G3 PLA2G4A PLA2G4B PLA2G4E PLA2G5 PLA2G6 PLA2G7 PLCB1 PLCB2 PLCB3 PLCB4 PLCD1 PLCD3 PLCD4 PLCE1 PLCG1 PLCG2 PLCZ1 PLD1 PLD2 PMM1 PMM2 PNLIP PNLIPRP1 PNLIPRP2 PNMT PNP PNPLA3 PNPLA4 PNPT1 POLA1 POLA2 POLD1 POLD2 POLD3 POLD4 POLE POLE2 POLE3 POLE4 POLR1A POLR1B POLR1C POLR1D POLR1E POLR1H POLR2A POLR2B POLR2C POLR2D POLR2E POLR2F POLR2G POLR2H POLR2I POLR2J POLR2J2 POLR2J3 POLR2K POLR2L POLR3A POLR3B POLR3C POLR3D POLR3F POLR3G POLR3GL POLR3H POLR3K PPAT PPOX PRDX6 PRIM1 PRIM2 PRODH PRODH2 PRPS1 PRPS1L1 PRPS2 PSAT1 PSPH PTDSS1 PTDSS2 PTEN PTGDS PTGES PTGES2 PTGIS PTGS1 PTGS2 PYCR1 PYCR2 PYGB PYGL PYGM QPRT RDH10 RDH11 RDH12 RDH16 RDH5 RDH8 RENBP RETSAT RFK RPE65 RRM1 RRM2 RRM2B SARDH SAT1 SAT2 SCLY SDS SEPHS1 SEPHS2 SGMS1 SGMS2 SGPL1 SGPP1 SGPP2 SHMT1 SHMT2 SI SMPD1 SMPD2 SMPD3 SMPD4 SMS SORD SPHK1 SPHK2 SPTLC1 SPTLC2 SRM SRR SUCLA2 SUCLG1 SUCLG2 SULT1A1 SULT1A2 SULT1A3 SULT1A4 SULT1E1 SULT2B1 SUOX SYNJ1 SYNJ2 TAT TBXAS1 TDO2 TH TK1 TK2 TPH1 TPH2 TPI1 TPMT TPO TRDMT1 TREH TRMT11 TXNDC12 TXNRD1 TXNRD2 TYMP TYMS TYR TYRP1 UAP1 UCK1 UCK2 UCKL1 UGCG UGDH UGP2 UGT1A1 UGT1A10 UGT1A3 UGT1A4 UGT1A5 UGT1A6 UGT1A7 UGT1A8 UGT1A9 UGT2A1 UGT2A3 UGT2B10 UGT2B11 UGT2B15 UGT2B17 UGT2B28 UGT2B4 UGT2B7 UGT8 UMPS UPB1 UPP1 UPP2 UPRT UROC1 UROD UROS UXS1 WARS1 WARS2 XDH
